Paper: PMC10637016
Gene lists read by software from the paper's tables and supplementary files (Rummagene). Names were converted to human gene symbols, whatever the organism studied; row order is not kept.

Column: 12864_2023_Article_9770.nxml--Gene
Genes (11): MT-ATP6, MT-ATP8, MT-CO1, MT-CO3, MT-ND1, MT-ND2, MT-ND3, MT-ND4, MT-ND4L, MT-ND5, MT-ND6
